Paper: PMC11817702
Gene lists read by software from the paper's tables and supplementary files (Rummagene). Names were converted to human gene symbols, whatever the organism studied; row order is not kept.

Column: cells-14-00231.nxml-Table_2-Gene
Genes (6): TIMELESS PER1 CRY2 PER3 RFK CLOCK
